Paper: PMC6431191 (part 2 of 5)
Source: Rummagene, which extracts columns of genes from supplementary tables. Genes are given as human symbols even where the study used another organism, and not in the table's order.

Column: pnas.1716314116.sd22.xlsx-VEPTB-target_symbol
Genes (458): ACAA1 ACER3 ACSL1 ADAM8 ADAM9 ADAP2 ADGRE1 ADGRE2 ADGRE3 ADGRG2 ADM AGFG1 AGO4 ALDH2 ANPEP ANXA3 ARG1 ARHGAP26 ARHGAP27 ARHGAP29 ARHGAP42 ARHGEF40 ARID5A ARMC12 ARRB2 ARRDC4 ASAP1 ASPH ATF6 ATG16L2 ATOSB ATP2B4 ATP6V1C1 ATP9A B3GNT5 B4GALT2 B4GALT5 BACE2 BASP1 BAZ2B BCAR3 BCL2A1 BCL2L11 BCL3 BCL6 BCORL1 BLNK BTG3 BUB1 BUB1B C9orf40 C9orf72 CAMKK2 CAV1 CBS CCL2 CCL8 CCNA2 CCNB1 CCNE2 CCNF CCR1 CD14 CD177 CD300C CD302 CD36 CD38 CD40LG CD55 CD68 CDC20 CDC25A CDCA5 CDK1 CDK5RAP2 CDKN2D CEACAM3 CEBPA CEBPB CENPE CENPM CFAP58 CFAP70 CFLAR CHST15 CHST6 CLDN12 CLEC4D CLMN CMTM1 CNEP1R1 CNTNAP3 CNTNAP3B COL8A2 COLGALT1 CPA3 CPEB4 CR1 CREB5 CUEDC1 CXCL16 CYP19A1 CYP1B1 CYSTM1 CYTH4 DACH1 DENND3 DENND5A DEPDC1 DEPDC1B DHRS13 DOCK4 DOCK5 DOK3 DOK4 DPY19L3 DSC2 DSE DUSP3 DYNC2I2 E2F1 E2F5 ECE1 EHBP1L1 EME1 ENTPD1 ETS2 F5 FAM110B FAM20C FAM53C FBXL5 FCAR FCGR1A FES FGF11 FKBP5 FKBP9 FLOT1 FLOT2 FNDC3B FNIP1 FOSL2 FPR1 FRAT2 FRMD4B FUT1 GAB2 GADD45A GAS7 GCA GGH GK GLDC GLUL GNAQ GNB2 GNS GPCPD1 GPR183 GRAMD1A GRB10 HAL HDAC4 HELLS HEY1 HJURP HK2 HMMR HMOX1 HPN HRH2 HSD3B7 HTRA1 HYCC2 ICAM1 ICAM5 ID3 IDI1 IFNGR1 IFRD1 IGF1R IGFBP2 IL10 IL13RA1 IL17RA IL1B IL1R1 IL1R2 IL1RN IL27 IL4R ILDR1 IMPA2 IMPDH1 INKA2 INSC IQCE IRAK3 IRS2 ITGAX ITM2C JAK3 JCHAIN JUNB KDM6B KHDC1 KIAA0825 KIF11 KIF18A KIF1B KIF2C KIFC1 KIFC3 KLF7 KLHL2 KREMEN1 LILRA1 LILRA5 LILRB4 LILRB5 LIN28A LIN7A LITAF LMNB1 LMTK1 LOXL1 LRFN1 LRG1 LRP1 LRRC4 LTA4H LTBP2 LYN MAFB MAP2K6 MAP3K6 MAPK14 MBD6 MBOAT7 MCTP2 MEF2A MERTK MGAM MIDN MKNK1 MLLT1 MMP25 MS4A3 MS4A4A MSL3 MTF1 MTMR3 MXD1 MXD3 MYD88 MYO10 MYO1D MYO7A NABP1 NAIP NAMPT NARF NAV3 NBEAL2 NCAPG2 NCF4 NCKAP5L NECAB1 NFIL3 NFKBIZ NIBAN1 NID1 NLRC4 NLRP3 NOTCH1 NOTCH2 NQO2 NR2E1 NUF2 NUMB NXNL2 OLFML2B OSBPL1A PACSIN2 PALM PARM1 PDLIM7 PELI1 PERP PFKFB2 PFKFB3 PFKFB4 PGD PGS1 PHC2 PHF21A PHTF1 PIM3 PLIN3 PLIN4 PLK4 PLSCR1 PLXNC1 PMAIP1 POLQ POR PPARG PPM1F PPP1R3B PPP1R3D PPP4R1 PRC1 PRKCD PROK2 PROM1 PTAFR PTEN PTPRE PTPRJ PTTG1 PXN PYGL RAB31 RAB3D RAD51 RALGAPA2 RAPGEFL1 RARA RBM47 RBP7 RBPJ RCVRN REPS2 RFX2 RGCC RHOU RND1 RNF144B RNF149 RNF24 RPL39L RRP12 RTN3 RUBCNL S100A8 S100Z SASH1 SAT1 SBF2 SBNO2 SCN1B SEMA6B SERPINA1 SERPINB1 SERPINI1 SH3GLB1 SH3PXD2B SHROOM4 SIPA1L2 SIRPA SLC12A6 SLC16A14 SLC16A3 SLC16A4 SLC16A6 SLC19A1 SLC22A15 SLC25A37 SLC25A4 SLC25A44 SLC2A3 SLC36A1 SLC37A3 SLC49A4 SLC67A1 SLC6A6 SLC7A11 SLC9D1 SLPI SMPDL3A SOCS3 SORT1 SOS2 SPATA6 SPI1 SPRY3 SRPK1 SSH1 SSH2 ST14 STAT5B STEAP4 STK3 STMN1 STX3 SULT1B1 SUSD6 SVIL SYN2 TBC1D14 TBC1D8 TBKBP1 TBXAS1 TCF19 TEAD3 TECPR2 TET2 TFEB TGFA TGFB2 TGFBI THOC5 TLE3 TLR1 TLR2 TLR4 TMEM130 TMEM170B TMTC1 TNFRSF17 TP63 TPPP TRIB1 TRIM47 TRIM9 TROAP TRPV4 TSEN34 TSHZ3 TUBA1A TXNDC5 TYMS UBE2R2 UBXN2B UPP1 USB1 VASP VDR VNN2 VPS8 VPS9D1 WDFY3 XPO6 ZBTB32 ZBTB47 ZDHHC19 ZFP36 ZFP36L1 ZFYVE16 ZNF254 ZNF467 ZNF516 ZSCAN31 ZSWIM6 ZWINT ZYX

Column: pnas.1716314116.sd22.xlsx-Idiopathic_PTB-target_symbol
Genes (11): ADGRE1 HEY1 HMMR ITGA8 KIF20A MS4A3 NAIP SYN2 TRIM9 ZDHHC19 ZNF703

Column: pnas.1716314116.sd22.xlsx-Pre-eclampsia-target_symbol
Genes (5): CA12 CFAP45 DOK4 EMP1 LMNA

Column: pnas.1716314116.sd02.xlsx-EPTB-Hugo_Symbol; pnas.1716314116.sd02.xlsx-EPTB-HGNC_Ensembl_ID_supplied_by_Ensembl
Genes (7): ATP2B2 BPIFA3 KCNJ12 PIN4 PLCL2 SHANK1 ST6GALNAC3

Column: pnas.1716314116.sd02.xlsx-VEPTB-Hugo_Symbol
Genes (449): ABCA1 ABCC1 ACO2 ACTN2 ADAMTS6 ADCYAP1 ADGRB3 ADGRG5 ADGRL2 AGAP1 AGBL1 AKAP19 ALPI ALPL ANO5 ANTXR1 APP ARHGAP15 ARHGAP28 ARHGAP8 ARHGEF7 ASIC2 ATAD3A ATF7IP2 ATP11A ATP5F1C ATP5MC2 BCAS3 BCR BEGAIN BICDL1 BMP6 BORCS5 BPIFA3 BPIFB2 BSDC1 BTF3L4 C11orf71 C7orf33 C9 CA10 CACNA2D1 CACNG6 CADM2 CADPS2 CAMK2D CAMTA1 CAPN9 CARD10 CCBE1 CCDC141 CCDC180 CCDC186 CCDC39 CCDC89 CCSER1 CD163 CDH8 CDH9 CELSR1 CHL1 CIMAP2 CIROZ CLIP3 CLSTN2 CNGB3 CNTNAP2 COL21A1 COLEC11 CPNE4 CPNE8 CPPED1 CPS1 CPXM2 CR1L CRACD CSF2RA CSGALNACT1 CSMD1 CSMD2 CSRNP3 CTNNA2 CTNNA3 CTNND2 CUL1 CWC27 CXCL13 CYP2D7 CYTH3 DAB1 DENND1A DGKI DHRSX DLG2 DLGAP2 DMD DMXL1 DNAH10 DNAH11 DNAI1 DNAJC5B DOCK1 DST DTD1 EBF2 ECH1 ECPAS EFHD1 EGFLAM EIF3L EIPR1 ELP4 ENTREP2 EPB41L4B EPS15L1 EPSTI1 ERBB4 ERCC6L2 EVL EYA4 EYS FAM114A2 FAM219A FAM220A FAM91A1 FAP FBXO10 FHAD1 FLT1 FOXK2 FOXRED2 FRMD6 FRRS1L FSTL5 FXR1 FXYD6-FXYD2 GABBR2 GABRG3 GABRP GABRR2 GALNTL5 GALNTL6 GAS7 GLI2 GNG7 GOLIM4 GOLT1B GPATCH8 GPC4 GPHB5 GPR39 GPRC5C GRAMD1C GRB10 GRB7 GRHL3 GRIA3 GRID2 GRIK4 GRM7 GTF2F2 HAP1 HERC4 HPSE2 HS3ST6 HSF2BP HTR3A ID3 IFIH1 IFNLR1 IGSF21 IL17F IL20RA IL20RB IL24 IL27RA IL6ST INPP4B IPPK IQCJ-SCHIP1 IQCK ITGA11 ITGA2B ITGA6 ITGA9 ITLN1 ITPR1 KALRN KAZN KCNH6 KCNJ12 KCNK12 KCNMA1 KDM4C KIAA1671 KIF1A KIR3DL2 KLHL41 KLK10 KRT15 KRT77 LAMB1 LBH LCE3E LCLAT1 LDLRAP1 LOXL4 LRRC4C LUZP2 LVRN LYPD1 MACC1 MACROD2 MAFB MAGI1 MAGI2 MAGOHB MALRD1 MAPK1 MBD3 MED12L MFN1 MGAT5 MICALL1 MKRN1 MKX MLLT1 MND1 MOCOS MPP7 MSI2 MTCL1 MTMR7 MYO16 MYO18B MYOM1 MYPN MYT1L NAALADL2 NALF1 NAV2 NBPF1 NBR1 NCKAP1 NCKAP5 NCOR2 NLGN1 NPSR1 NRG1 NRG2 NRXN3 NSMCE2 NSMCE3 NSUN2 NSUN3 NT5DC1 NXPE1 OMA1 OR7A5 ORC1 OVCH1 OXCT1 OXR1 PACC1 PAFAH1B2 PAK5 PALD1 PARD3 PARD3B PARVG PATJ PCBP3 PCCA PCDHA6 PCED1B PCF11 PDE4B PDE4D PDE4DIP PDE9A PDGFB PDGFD PEX7 PGM5 PHETA2 PIN4 PLAC1 PLCB4 PLCD1 PLCL2 PLEKHG1 PLEKHM3 PLK5 PLPPR1 PLVAP PLXNA4 PLXNC1 PMS2 POFUT1 POLM POU1F1 POU2AF2 POU6F2 PPEF1 PPFIBP2 PPM1D PPP1R12B PPP1R13L PPP1R8 PPP2R1A PPP2R2B PPP2R5E PRKAG2 PRKN PRKX PSG2 PTGFR PTPRN2 PTPRT RAB27A RAB31 RAET1E RAP1GAP2 RBFOX1 RBFOX3 RBPJ RECQL REEP5 RETREG1 REXO2 RFTN2 RGS12 RGS17 RIC1 RIPOR2 ROBO2 RORB RPL37A RTN4R RTN4RL1 RUFY4 RYR1 S100Z SBF2 SDK1 SEMA3C SERPINE2 SETD3 SHB SHISAL1 SHOX SLC16A12 SLC1A1 SLC22A15 SLC25A22 SLC25A47 SLC26A3 SLC2A9 SLC38A7 SLC47A1 SLC9A9 SLCO1B1 SLIT1 SLIT3 SMAD4 SMIM24 SNX1 SNX29 SORCS2 SOSTDC1 SOX5 SP100 SPMAP2L SPTLC3 SRP19 SRRM1 SSU72 ST3GAL4 ST6GALNAC3 ST7 STEAP1B STK10 SULT1A1 SVEP1 SVOPL SYK SYNE1 SYT7 TAF3 TBC1D22A TBCA TBCEL TCERG1L TDRKH TEAD1 TECRL TEF TENM2 TENT4A TET1 TFCP2L1 THNSL2 THSD4 THSD7B TIGD7 TJP1 TJP2 TMEM245 TMTC1 TMTC4 TNR TP53BP2 TRAPPC9 TRIM59 TRPC4 TTC21B TTLL3 TTYH2 TUSC3 TYR UBTD2 UNC13A UNC13C UPF3B USH2A UTP23 UTRN VAV1 VAV2 VEPH1 VIM VSX1 WARS1 WDR72 WNT3 WWOX XPC XRCC5 YJU2 YPEL1 ZCCHC2 ZDHHC9 ZFHX2 ZFYVE28 ZNF385D ZNF710 ZNF75A ZNF804B ZSWIM5

Column: pnas.1716314116.sd02.xlsx-VEPTB-HGNC_Previous_Symbols
Genes (105): ADGRL2 AGAP1 APP BMP6 BPIFA3 CADM2 CAMK2D CCSER1 CSF2RA CSRNP3 CWC27 CXCL13 CYTH3 DENND1A DLGAP2 DMD DST ELP4 ERCC6L2 FAM114A2 FAM219A FLT1 FRMD6 FRRS1L GABBR2 GALNT15 GOLIM4 GRHL3 GRIK4 HPSE2 HS3ST5 IFNLR1 IL20RB IL24 IPPK ITGA2B KALRN KCNMA1 KDM4C KLHL41 KRT77 LCLAT1 LYPD1 MACROD2 MAFB MAGI1 NBR1 NPSR1 NRXN3 NSMCE2 NSUN2 NT5DC1 NXPE1 ORC1 OXCT1 PACC1 PARD3B PCDHA6 PCED1B PDE4B PDE4D PDE4DIP PDGFB PLCL2 PLEKHM3 PLK5 PPEF1 PPP1R12B PPP2R2B PSG2 RAP1GAP2 REEP5 RFTN2 RIPOR2 SBF2 SEMA3C SETD3 SLC25A47 SLCO1B1 SLIT1 SLIT3 SMAD4 SNX29 ST6GALNAC3 ST7 SVEP1 SYNE1 SYT7 TBC1D22A TBCEL TENM2 TENT4A TET1 TJP2 TMEM245 TRIM59 UPF3B USH2A UTP23 UTRN VAV1 WARS1 ZCCHC2 ZFHX2 ZNF385D

Column: pnas.1716314116.sd02.xlsx-VEPTB-HGNC_Ensembl_ID_supplied_by_Ensembl
Genes (432): ABCA1 ABCC1 ACO2 ACTN2 ADAMTS6 ADCYAP1 ADGRB3 ADGRG5 ADGRL2 AGAP1 AKAP19 ALPI ALPL ANO5 ANTXR1 APP ARHGAP15 ARHGAP28 ARHGAP8 ARHGEF7 ASIC2 ATAD3A ATF7IP2 ATP11A ATP5F1C ATP5MC2 BCAS3 BCR BEGAIN BICDL1 BMP6 BORCS5 BPIFA3 BPIFB2 BSDC1 BTF3L4 C11orf71 C7orf33 C9 CA10 CACNA2D1 CACNG6 CADM2 CADPS2 CAMK2D CAMTA1 CAPN9 CARD10 CCBE1 CCDC141 CCDC180 CCDC89 CCSER1 CD163 CDH8 CDH9 CELSR1 CHL1 CIMAP2 CIROZ CLIP3 CLSTN2 CNGB3 CNTNAP2 COL21A1 COLEC11 CPNE4 CPNE8 CPPED1 CPS1 CPXM2 CR1L CRACD CSF2RA CSGALNACT1 CSMD1 CSMD2 CSRNP3 CTNNA2 CTNNA3 CTNND2 CUL1 CWC27 CXCL13 CYTH3 DAB1 DENND1A DGKI DHRSX DLG2 DMD DMXL1 DNAH10 DNAI1 DNAJC5B DOCK1 DST DTD1 EBF2 ECH1 ECPAS EFHD1 EGFLAM EIF3L EIPR1 ELP4 ENTREP2 EPB41L4B EPS15L1 EPSTI1 ERBB4 ERCC6L2 EVL EYA4 EYS FAM114A2 FAM219A FAM220A FAM91A1 FAP FBXO10 FHAD1 FLT1 FOXK2 FOXRED2 FRMD6 FRRS1L FSTL5 FXR1 FXYD6-FXYD2 GABBR2 GABRG3 GABRP GABRR2 GALNTL5 GALNTL6 GLI2 GNG7 GOLIM4 GOLT1B GPATCH8 GPC4 GPHB5 GPR39 GPRC5C GRAMD1C GRB10 GRB7 GRHL3 GRIA3 GRID2 GRIK4 GRM7 GTF2F2 HAP1 HERC4 HPSE2 HS3ST6 HSF2BP ID3 IFIH1 IFNLR1 IGSF21 IL17F IL20RA IL20RB IL24 IL27RA IL6ST INPP4B IPPK IQCK ITGA11 ITGA2B ITGA6 ITGA9 ITLN1 ITPR1 KALRN KAZN KCNH6 KCNJ12 KCNK12 KCNMA1 KDM4C KIAA1671 KIF1A KIR3DL2 KLHL41 KLK10 KRT15 KRT77 LAMB1 LBH LCE3E LCLAT1 LDLRAP1 LOXL4 LRRC4C LUZP2 LYPD1 MACC1 MACROD2 MAFB MAGI1 MAGI2 MAGOHB MAPK1 MBD3 MED12L MFN1 MGAT5 MICALL1 MKRN1 MKX MLLT1 MND1 MOCOS MPP7 MTMR7 MYO16 MYO18B MYOM1 MYPN MYT1L NAALADL2 NALF1 NAV2 NBPF1 NBR1 NCKAP1 NCKAP5 NCOR2 NLGN1 NPSR1 NRG1 NRG2 NRXN3 NSMCE2 NSMCE3 NSUN2 NSUN3 NT5DC1 NXPE1 OMA1 OR7A5 ORC1 OVCH1 OXCT1 OXR1 PACC1 PAFAH1B2 PAK5 PALD1 PARD3 PARD3B PARVG PATJ PCBP3 PCCA PCDHA6 PCED1B PCF11 PDE4B PDE4DIP PDE9A PDGFB PDGFD PEX7 PGM5 PHETA2 PIN4 PLAC1 PLCB4 PLCD1 PLCL2 PLEKHG1 PLEKHM3 PLK5 PLVAP PLXNA4 PLXNC1 POFUT1 POLM POU1F1 POU2AF2 POU6F2 PPEF1 PPFIBP2 PPM1D PPP1R12B PPP1R13L PPP1R8 PPP2R1A PPP2R2B PPP2R5E PRKAG2 PRKN PRKX PSG2 PTGFR PTPRN2 PTPRT RAB27A RAB31 RAET1E RAP1GAP2 RBFOX1 RBFOX3 RBPJ RECQL REEP5 RETREG1 REXO2 RFTN2 RGS12 RGS17 RIPOR2 ROBO2 RORB RPL37A RTN4R RTN4RL1 RUFY4 RYR1 S100Z SBF2 SDK1 SEMA3C SEPTIN3 SERPINE2 SETD3 SHB SHISAL1 SHOX SLC16A12 SLC1A1 SLC22A15 SLC25A22 SLC25A47 SLC26A3 SLC2A9 SLC38A7 SLC47A1 SLC9A9 SLCO1B1 SLIT1 SLIT3 SMAD4 SNX1 SNX29 SORCS2 SOSTDC1 SOX5 SP100 SPMAP2L SPTLC3 SRP19 SRRM1 SSU72 ST3GAL4 ST6GALNAC3 ST7 STEAP1B STK10 SULT1A1 SVEP1 SVOPL SYK SYNE1 SYT7 TAF3 TBC1D22A TBCA TBCEL TCERG1L TDRKH TEAD1 TECRL TEF TENM2 TENT4A TET1 TFCP2L1 THNSL2 THSD4 THSD7B TIGD7 TJP1 TJP2 TMEM245 TMTC1 TMTC4 TNR TP53BP2 TRAPPC9 TRIM59 TRPC4 TTC21B TTLL3 TTYH2 TUSC3 TYR UBTD2 UNC13A UNC13C UPF3B USH2A UTP23 UTRN VAV1 VAV2 VEPH1 VIM VSX1 WARS1 WDR72 WNT3 WWOX XPC XRCC5 YJU2 YPEL1 ZCCHC2 ZDHHC9 ZFHX2 ZFYVE28 ZNF385D ZNF710 ZNF75A ZNF804B ZSWIM5

Column: pnas.1716314116.sd02.xlsx-PROM-Hugo_Symbol
Genes (16): AGFG1 AUTS2 CCBE1 DMD DOCK1 EMC2 KCNJ12 MCC PCSK5 PLGRKT POU5F1 PRIM2 RGL1 TNRC6B YTHDC2 ZNF385B

Column: pnas.1716314116.sd02.xlsx-PROM-HGNC_Previous_Symbols
Genes (6): AGFG1 DMD PLGRKT POU5F1 PRIM2 ZNF385B

Column: pnas.1716314116.sd02.xlsx-PROM-HGNC_Ensembl_ID_supplied_by_Ensembl
Genes (17): AGFG1 AUTS2 CCBE1 DMD DOCK1 EMC2 KCNJ12 MARCHF11 MCC PCSK5 PLGRKT POU5F1 PRIM2 RGL1 TNRC6B YTHDC2 ZNF385B

Column: pnas.1716314116.sd02.xlsx-Pre-eclampsia-Hugo_Symbol
Genes (536): ABCA1 ABCC3 ABLIM2 ACAA2 ACSS3 ACVR1C ADAM12 ADAM22 ADAMTS12 ADAMTS3 ADARB2 ADCK1 ADGB ADGRL3 AGAP1 AGBL1 AHCY AJAP1 AKAP6 ALK ALX4 AMPD2 ANAPC4 ANKHD1 ANKRD49 ANPEP AOC1 APBB3 APOBEC3F APOD APP ARHGAP17 ARHGAP24 ARHGAP40 ARHGAP42 ARHGEF10 ARHGEF10L ARHGEF15 ARHGEF17 ARHGEF3 ARHGEF37 ARL17B ASAH2 ASAP1 ASTN2 ATPSCKMT B4GALT1 B4GALT7 BACE2 BCAS3 BCL2L14 BCOR BEX4 BMP1 BMP6 BNC2 BPIFA3 BPIFC BRD2 BRSK1 C10orf90 C14orf180 C2CD2 C6 CABLES1 CACNA1D CACNA2D1 CAMKK1 CAMKMT CAMTA1 CAPN13 CASP14 CATSPERE CCDC141 CCDC148 CCDC171 CCM2 CCSER1 CCZ1 CD36 CD82 CDC42EP1 CDH4 CDKAL1 CENPU CEP112 CES5A CFAP77 CFDP1 CHD1 CHODL CHRM3 CKLF-CMTM1 CLCA4 CNBD2 CNDP1 CNGB1 CNTLN CNTN5 CNTNAP2 COL16A1 COL26A1 COL4A2 COL5A2 COQ2 COQ4 CORO2A CPA6 CPAP CPNE8 CPXM2 CREB5 CRYL1 CSMD1 CSMD2 CTCF CTIF CTNNA2 CTNNBL1 CTPS2 CWC27 CXADR CYP7A1 CYTH3 DAB1 DCTD DDX60L DEFB116 DEFB119 DEFB125 DEFB126 DEFB127 DEFB128 DENND1A DHRSX DIO2 DLG5 DLGAP3 DMD DNAAF6 DNAH5 DNAH8 DNAJC25-GNG10 DOCK1 DOCK3 DPP6 DZIP3 EDAR EGR2 EIF2B5 ELFN1 ENPP6 ENTREP2 EPHA6 EPHB1 EPHB2 ERC2 ERCC1 ETFA EXOC6B EYS FAM110B FAM13C FAM167A FAM199X FAM241A FANK1 FARS2 FBN1 FBXL17 FBXL8 FCHSD2 FGF13 FHL1 FIP1L1 FLG FLT4 FMN2 FMNL3 FNIP2 FOSB FOXI1 FOXN3 FSHR FSTL4 FYB1 FYB2 FYN GAL GALNT17 GALNT2 GALNT8 GATB GDF15 GMEB2 GMNN GNAO1 GOLT1B GPC5 GPR171 GRIK2 GRIN2B GRIP1 GRM7 HBG2 HDAC9 HECW2 HHAT HLA-DMB HMCN1 HNRNPUL1 HPSE2 IFFO2 IGLON5 IGSF10 IGSF21 IQCF3 IQCJ-SCHIP1 ISX ITGA11 ITGB8 ITGBL1 ITIH5 JADE3 KANK1 KAZN KCNA6 KCNC4 KCNJ12 KCNK13 KCNV2 KCTD9 KIAA1217 KIDINS220 KIF16B KIF18A KIF4B KIF6 KIR3DL2 KLHL1 KMT2C KRT25 KRT26 KSR2 L2HGDH LANCL1 LARGE1 LBH LDAH LDLR LDLRAD3 LHFPL2 LHX3 LILRA1 LIMCH1 LMO1 LMTK1 LMX1B LPIN1 LRMDA LRP1B LTBP1 MADCAM1 MAEA MAGI2 MAMDC2 MAP1LC3C MAP2K5 MAP3K21 MAPK10 MAX MCC MCF2 MCOLN2 MCU MECOM MED12L MED13L MED4 MEF2A MEGF11 MEIS1 MEMO1 METTL15 MGMT MICB MMP2 MOK MON2 MPP7 MREG MSH2 MSI2 MTFR1 MTHFD2L MTMR10 MUSK MYH15 MYL2 MYL4 MYO15B MYO16 MYO1E MYO5B NAALADL2 NALCN NBEA NBPF1 NCALD NEBL NELL1 NFIA NFIB NKAIN2 NKAIN3 NKX1-1 NLGN1 NLRP12 NOTCH2 NOVA1 NOX5 NPAS3 NRCAM NRG1 NRXN3 NT5C2 NTNG1 NTRK2 NUAK1 NUP210 NUTM2G OLFML1 OSBPL6 OTP OVCH1 PAPSS1 PAPSS2 PAX1 PAX5 PAX7 PCCA PCCB PCDH15 PCDH9 PDE1A PDE4B PDE4D PDE4DIP PDE7A PDE7B PDE8A PDP2 PDZRN3 PEDS1-UBE2V1 PGAP1 PGM2L1 PGM5 PHACTR3 PHAF1 PHF20 PHLPP1 PIGZ PIWIL4 PKNOX2 PLAC1 PLB1 PLCH1 PLEKHA5 PLEKHG3 PLOD2 PLXDC1 PLXNA2 POLQ POU2AF1 PPM1H PPM1N PPP2R2C PRAME PRDM16 PRDX2 PRICKLE1 PRICKLE2 PRIM2 PRKCB PRKG1 PSG6 PTGFRN PTPRD PTPRK QSOX2 RAD51B RALGDS RAP1GDS1 RASGRF2 RASSF6 RBFOX1 RBFOX2 RBFOX3 RBM15B RBM28 RBM33 RBM34 RBM39 RCOR1 RDH10 RECQL REV3L RGS6 RICTOR RIMS3 RIOK1 RIPOR2 RNF125 RNF150 RNF44 ROBO1 ROR2 RTTN RUNX1 SAGE1 SASH1 SBF2 SCFD2 SEC24B SEL1L SEMA3A SENP5 SERP2 SETBP1 SEZ6L SFN SHISA6 SIGLECL1 SIL1 SLC14A2 SLC1A2 SLC1A3 SLC25A23 SLC25A35 SLC25A53 SLC26A8 SLC35A4 SLC4A10 SLC4A9 SLC6A2 SLC8A3 SLC9A5 SLC9A9 SLIRP SLIT2 SMAD3 SMC5 SMIM13 SNAPC1 SNW1 SORCS2 SORD SOS2 SPMAP2L SPRN SRGAP3 SSUH2 ST6GALNAC3 ST8SIA2 STARD13 STAT4 STK32B STOX2 STPG2 STXBP5L STYK1 SUCLG1 SUPT3H SUSD6 TBC1D10B TCF7L1 TFCP2L1 TGM3 THEM5 THSD4 TINAGL1 TJP2 TLCD3A TMCO4 TMEM132D TMEM158 TMEM170A TMEM212 TMEM266 TMEM35B TMX4 TNFRSF10C TNIK TNS1 TRAPPC9 TRMT44 TSEN15 TSPAN14 TTC7B TUBGCP5 TXNDC16 TYW1B UBR1 UMODL1 USP13 USP29 UVRAG VAV1 VMP1 VPS13B VSTM5 WDR37 WNK1 XDH XRCC2 XRN2 ZCCHC18 ZDHHC11 ZFHX2 ZFP82 ZFPM2 ZNF12 ZNF296 ZNF30 ZNF326 ZNF362 ZNF385D ZNF432 ZNF483 ZNF521 ZNF575 ZNF614 ZNF616 ZNF667 ZNF808 ZNF841

Column: pnas.1716314116.sd02.xlsx-Pre-eclampsia-HGNC_Previous_Symbols
Genes (133): ADGB AGAP1 APP ARHGAP40 ARL17B ASAP1 B4GALT1 BACE2 BEX4 BMP1 BMP6 BPIFA3 BPIFC C14orf180 C2CD2 CAMKMT CCDC171 CCM2 CCSER1 CEP112 CES5A CHODL COL26A1 CPAP CTIF CTNNBL1 CWC27 CYP7A1 CYTH3 DEFB119 DEFB126 DEFB127 DENND1A DMD DNAAF6 EGR2 ELFN1 EPHB1 FAM110B FAM13C FAM167A FAM199X FARS2 FBXL17 FCHSD2 FOXI1 FSHR GAL GRIK2 GRIN2B HMCN1 HNRNPUL1 HPSE2 KANK1 KCNC4 KIF16B KIF6 KMT2C KRT25 KRT26 L2HGDH LANCL1 LMO1 LMX1B MAP2K5 MAPK10 MED13L MED4 MEMO1 METTL15 MSH2 MTARC1 MTARC2 NALCN NKAIN3 NLRP12 NRXN3 NT5C2 NUTM2G PDE4B PDE4D PDE4DIP PHACTR3 PHF20 PLCH1 PLEKHG3 PLXNA2 PPM1H PRAME PRDM5 PRDX2 PRIM2 QSOX2 RAD51B RBFOX2 RBM33 RBM39 RCOR1 RIPOR2 SBF2 SEMA3A SERP2 SIL1 SLC25A53 SLIRP SLIT2 SMAD3 SMC5 SMIM13 SNW1 SRGAP2 SSUH2 ST6GALNAC3 ST8SIA2 STARD13 STPG2 TCF3 TINAGL1 TJP2 TMEM170A TMX4 TSEN15 TSPAN14 TTC7B TXNDC16 VAV1 VMP1 VSTM5 ZFHX2 ZFP82 ZNF12 ZNF296 ZNF385D

Column: pnas.1716314116.sd02.xlsx-Pre-eclampsia-HGNC_Ensembl_ID_supplied_by_Ensembl
Genes (520): ABCA1 ABCC3 ABLIM2 ACAA2 ACSS3 ACVR1C ADAM12 ADAM22 ADAMTS12 ADAMTS3 ADARB2 ADGB ADGRL3 AGAP1 AHCY AJAP1 AKAP6 ALK ALX4 AMPD2 ANAPC4 ANKHD1 ANKRD49 ANPEP AOC1 APBB3 APOBEC3F APOD APP ARHGAP17 ARHGAP24 ARHGAP40 ARHGAP42 ARHGEF10 ARHGEF10L ARHGEF15 ARHGEF17 ARHGEF3 ARHGEF37 ARL17B ASAH2 ASAP1 ASTN2 ATPSCKMT B4GALT1 B4GALT7 BACE2 BCAS3 BCL2L14 BCOR BEX4 BMP1 BMP6 BNC2 BPIFA3 BPIFC BRD2 BRSK1 C10orf90 C14orf180 C2CD2 C6 CABLES1 CACNA1D CACNA2D1 CAMKK1 CAMKMT CAMTA1 CAPN13 CASP14 CATSPERE CCDC141 CCDC148 CCDC171 CCM2 CCSER1 CCZ1 CD36 CD82 CDC42EP1 CDH4 CDKAL1 CEP112 CES5A CFAP77 CFDP1 CHD1 CHODL CHRM3 CKLF-CMTM1 CLCA4 CNBD2 CNDP1 CNGB1 CNTLN CNTN5 CNTNAP2 COL16A1 COL26A1 COL4A2 COL5A2 COQ4 CORO2A CPA6 CPAP CPNE8 CPXM2 CREB5 CRYL1 CSMD1 CSMD2 CTCF CTIF CTNNA2 CTNNBL1 CTPS2 CWC27 CXADR CYP7A1 CYTH3 DAB1 DCTD DDX60L DEFB116 DEFB119 DEFB125 DEFB126 DEFB127 DEFB128 DENND1A DHRSX DIO2 DLG5 DLGAP3 DMD DNAAF6 DNAH5 DNAH8 DNAJC25-GNG10 DOCK1 DOCK3 DPP6 DZIP3 EDAR EGR2 EIF2B5 ELFN1 ENPP6 ENTREP2 EPHA6 EPHB1 EPHB2 ERC2 ERCC1 ETFA EXOC6B EYS FAM110B FAM13C FAM167A FAM199X FAM241A FANK1 FARS2 FBN1 FBXL17 FBXL8 FCHSD2 FGF13 FHL1 FIP1L1 FLG FLT4 FMN2 FNIP2 FOXI1 FOXN3 FSHR FSTL4 FYB1 FYB2 FYN GAL GALNT17 GALNT2 GALNT8 GDF15 GMEB2 GMNN GNAO1 GOLT1B GPC5 GPR171 GRIK2 GRIP1 GRM7 HBG2 HDAC9 HECW2 HHAT HLA-DMB HMCN1 HNRNPUL1 HPSE2 IFFO2 IGLON5 IGSF10 IGSF21 IQCF3 ISX ITGA11 ITGB8 ITGBL1 ITIH5 KANK1 KAZN KCNC4 KCNJ12 KCNK13 KCNV2 KCTD9 KIAA1217 KIDINS220 KIF16B KIF18A KIF4B KIF6 KIR3DL2 KLHL1 KMT2C KRT25 KRT26 KSR2 L2HGDH LANCL1 LARGE1 LBH LDAH LDLR LDLRAD3 LHFPL2 LHX3 LILRA1 LIMCH1 LMO1 LMTK1 LMX1B LPIN1 LRMDA LRP1B LTBP1 MADCAM1 MAEA MAGI2 MAMDC2 MAP1LC3C MAP2K5 MAPK10 MAX MCC MCF2 MCOLN2 MCU MECOM MED12L MED13L MED4 MEF2A MEGF11 MEIS1 MEMO1 METTL15 MGMT MICB MMP2 MOK MON2 MPP7 MREG MSH2 MTARC1 MTARC2 MTHFD2L MTMR10 MUSK MYH15 MYL2 MYL4 MYO15B MYO16 MYO1E MYO5B NAALADL2 NALCN NBEA NBPF1 NCALD NEBL NELL1 NFIA NFIB NKAIN2 NKAIN3 NKX1-1 NLGN1 NLRP12 NOTCH2 NOVA1 NPAS3 NRCAM NRG1 NRXN3 NT5C2 NTNG1 NTRK2 NUAK1 NUP210 NUTM2G OLFML1 OSBPL6 OTP OVCH1 PAPSS1 PAPSS2 PAX1 PAX5 PAX7 PCCA PCCB PCDH15 PCDH9 PDE1A PDE4B PDE4DIP PDE7A PDE7B PDE8A PDP2 PDZRN3 PEDS1-UBE2V1 PGAP1 PGM2L1 PGM5 PHACTR3 PHAF1 PHF20 PHLPP1 PIGZ PIWIL4 PKNOX2 PLAC1 PLB1 PLCH1 PLEKHA5 PLEKHG3 PLOD2 PLXDC1 PLXNA2 POLQ POU2AF1 PPM1H PPM1N PPP2R2C PRAME PRDM16 PRDX2 PRICKLE1 PRICKLE2 PRIM2 PRKCB PRKG1 PSG6 PTGFRN PTPRD PTPRK QSOX2 RAD51B RALGDS RAP1GDS1 RASGRF2 RASSF6 RBFOX1 RBFOX2 RBFOX3 RBM15B RBM28 RBM33 RBM34 RBM39 RCOR1 RDH10 RECQL REV3L RGS6 RICTOR RIMS3 RIOK1 RIPOR2 RNF125 RNF150 RNF44 ROBO1 ROR2 RTTN RUNX1 SAGE1 SASH1 SBF2 SCFD2 SEC24B SEL1L SEMA3A SENP5 SERP2 SETBP1 SEZ6L SFN SHISA6 SIGLECL1 SIL1 SLC14A2 SLC1A2 SLC1A3 SLC25A23 SLC25A35 SLC25A53 SLC26A8 SLC35A4 SLC4A10 SLC4A9 SLC6A2 SLC8A3 SLC9A5 SLC9A9 SLIRP SLIT2 SMAD3 SMC5 SMIM13 SNAPC1 SNW1 SORCS2 SORD SOS2 SPMAP2L SPRN SRGAP3 SSUH2 ST6GALNAC3 ST8SIA2 STARD13 STAT4 STK32B STOX2 STPG2 STXBP5L SUCLG1 SUPT3H SUSD6 TBC1D10B TCF7L1 TFCP2L1 TGM3 THEM5 THSD4 TINAGL1 TJP2 TLCD3A TMCO4 TMEM132D TMEM170A TMEM212 TMEM266 TMEM35B TMX4 TNFRSF10C TNIK TNS1 TRAPPC9 TRMT44 TSEN15 TSPAN14 TTC7B TUBGCP5 TXNDC16 TYW1B UBR1 UMODL1 USP13 USP29 UVRAG VAV1 VMP1 VPS13B VSTM5 WDR37 WNK1 XDH XRCC2 XRN2 ZCCHC18 ZDHHC11 ZFHX2 ZFP82 ZFPM2 ZNF12 ZNF296 ZNF30 ZNF326 ZNF362 ZNF385D ZNF432 ZNF483 ZNF521 ZNF575 ZNF614 ZNF616 ZNF667 ZNF808 ZNF841

Column: pnas.1716314116.sd02.xlsx-Placenta-related-Hugo_Symbol
Genes (13): ADAMTS4 BANK1 DACH1 ENTREP2 ETFA FANK1 KLHDC9 NBPF1 NECTIN4 NOVA1 PRSS54 STAC SYTL3

Column: pnas.1716314116.sd02.xlsx-Placenta-related-HGNC_Ensembl_ID_supplied_by_Ensembl
Genes (12): ADAMTS4 DACH1 ENTREP2 ETFA FANK1 KLHDC9 NBPF1 NECTIN4 NOVA1 PRSS54 STAC SYTL3

Column: pnas.1716314116.sd02.xlsx-Uterine-related-Hugo_Symbol
Genes (341): ABCA5 ABCG5 ABTB3 ACSS3 ADGRB3 ADGRL3 ADORA1 AFG2A AGAP1 AGBL1 AGXT AK3 AKAP8 AKAP8L ALDH7A1 ALPK2 ANGPT4 ANKRD11 ANKS1B ANO6 ANTXR1 ARHGAP10 ARHGAP11B ARHGEF17 ARID1B ARL17B ASB4 ATXN7L1 BANK1 BANP BNC2 BPIFB2 BRD4 CACNA2D3 CACUL1 CADPS CAPN13 CATSPERE CBLN2 CCDC175 CCDC178 CCNO CCZ1 CDH11 CDH2 CDH4 CDH8 CEACAM6 CECR2 CELF2 CELSR2 CEP128 CEP170B CHN2 CHST11 CLSTN1 CNGA3 CNOT1 CNST CNTNAP5 COL15A1 COL24A1 COL4A4 CORO2B CREB5 CRHR2 CRTAM CSGALNACT1 CSMD1 CSTF3 CTDSPL CYTH3 DAAM1 DAB2IP DDAH1 DDX60L DGKI DGUOK DMD DMRT2 DNAH9 DNAL1 DNER DOCK1 DYNC2LI1 EDC3 EIF2B5 EIF2D ELMO1 ELMO2 EMC8 EML2 ENTPD6 ENTREP2 EPOP ETFA ETV6 EXT1 FAM91A1 FANK1 FARP1 FBXW7 FER1L6 FGF12 FHIT FLNB FNDC3B FOXP1 FREM1 FSTL5 GALNT18 GALNTL6 GARIN1B GFRA4 GGCT GGT5 GLO1 GLP2R GLS GLYR1 GMDS GPC5 GPR158 GRAMD2B GRID1 GRID2 GRK5 GRM7 GRXCR1 GSDME GUCY2D H6PD HDGFL2 HEATR4 HECW2 HERC1 HHIP HIPK3 INPP5F IQCJ-SCHIP1 IRAK3 IRS1 IRX2 ITPK1 JADE1 JAG1 JHY KCNJ12 KCNMA1 KIAA1217 KIAA1549 KIFAP3 KIR3DL2 KIRREL1 KLHL36 KRCC1 LAPTM5 LCP2 LDLRAD4 LMTK2 LPAR1 LRCH1 LRP8 LRRC8A LRRC8C LRRTM4 LSAMP LUZP2 MAGI2 MAN1A2 MAP2K4 MBTPS1 MED1 MED4 METTL9 MGAT4C MGAT5 MIDEAS MINDY3 MS4A1 MS4A4A MT1G MTHFD1L MTM1 MYLK4 MYO16 MYO18B MYO5C NAA35 NAB1 NAF1 NALCN NAV2 NBPF1 NDRG1 NFATC4 NHLRC2 NOD1 NPAS3 NPSR1 NRCAM NRG1 NRG3 NRIP2 NT5DC3 OMA1 OR6K3 OR6K6 OSBPL11 PALM2AKAP2 PATJ PCDH1 PCDH11X PCDH15 PDE1A PDE3B PDE4D PDE4DIP PEX14 PIK3R6 PISD PKHD1 PLEKHA7 PLXNA4 PMEPA1 POLR1F PPARGC1B PPP3R1 PRIM2 PRKCE PRKCZ PSG9 PTPRD PTPRR PYGB RAB39A RAD51B RASGRP3 RASSF5 RBFOX1 RBPMS RFLNA RGS7 RMND5A RNF150 RNF220 RNF24 RNF41 ROBO2 RORA ROS1 RPS6KA2 RUBCNL SAAL1 SAGE1 SAP30 SATB2 SAXO1 SCARA5 SCD5 SEC31A SECISBP2L SEMA3A SEMA6A SENP5 SETBP1 SETD5 SFI1 SGCZ SH3BP5 SH3GLB1 SHD SHISA6 SIPA1 SKI SLC15A4 SLC16A12 SLC17A8 SLC35F4 SLC39A11 SLC45A1 SLC60A2 SLC9A9 SLIT3 SMC3 SMIM35 SNTN SNX2 SORCS3 SOX5 SPIN2B SPMIP10 SPOCK1 ST3GAL4 ST3GAL6 STAB2 STON1-GTF2A1L STX1A STXBP6 SUCLG2 SVOPL TAFA5 TATDN3 TBXAS1 TCEAL3 TDRD9 THADA THSD7A THSD7B TIAM1 TICAM2 TMEM125 TMEM132B TMEM213 TNFSF11 TRIM6 TRPM1 TRPM3 TSC22D1 TTC28 TXNDC8 TYW1B UBAP2L UBASH3B UBE2D1 USP6NL VAT1L WFDC1 WWOX XPO6 ZBED5 ZBTB2 ZBTB20 ZDHHC11 ZDHHC14 ZFPM2 ZFR2 ZNF236 ZNF385D ZNF567 ZSCAN5A

Column: pnas.1716314116.sd02.xlsx-Uterine-related-HGNC_Previous_Symbols
Genes (78): AGAP1 AGXT ALDH7A1 ANO6 ARHGAP11B ARL17B ATXN7L1 CACUL1 CCDC175 CCDC178 CCNO CDH2 CELF2 CELSR2 CEP170B CNOT1 CNST CTDSPL CYTH3 DMD DNAH9 DNAL1 FGF12 FREM1 GALNT18 GARIN1B GGT5 GRK5 GRXCR1 KCNMA1 KLHL36 LCP2 LDLRAD4 LRCH1 LRRC8A MAP2K4 MED4 MINDY3 MTHFD1L NAA35 NALCN NDRG1 NOD1 NPSR1 PCDH11X PDE4D PDE4DIP PIK3R6 PKHD1 PMEPA1 PRIM2 PSG11 PTPRQ RAD51B RNF220 RUBCNL SAXO1 SCD5 SEC31A SEMA3A SEMA6A SLC17A8 SLC35F4 SLC39A11 SLC45A1 SLIT3 SMC3 ST3GAL6 STX1A TDRD9 TRPM1 TSC22D1 UBE2D1 USP6NL XPO6 ZBTB20 ZFR2 ZNF385D

Column: pnas.1716314116.sd02.xlsx-Uterine-related-HGNC_Ensembl_ID_supplied_by_Ensembl
Genes (327): ABCA5 ABCG5 ABTB3 ACSS3 ADGRB3 ADGRL3 ADORA1 AFG2A AGAP1 AGXT AK3 AKAP8 AKAP8L ALDH7A1 ALPK2 ANGPT4 ANKRD11 ANTXR1 ARHGAP10 ARHGEF17 ARID1B ARL17B ASB4 ATXN7L1 BANP BNC2 BPIFB2 BRD4 CACNA2D3 CACUL1 CADPS CAPN13 CATSPERE CBLN2 CCDC175 CCDC178 CCNO CCZ1 CDH11 CDH2 CDH4 CDH8 CEACAM6 CECR2 CELF2 CELSR2 CEP128 CEP170B CHST11 CLSTN1 CNGA3 CNOT1 CNST CNTNAP5 COL15A1 COL24A1 COL4A4 CORO2B CREB5 CRHR2 CRTAM CSGALNACT1 CSMD1 CSTF3 CTDSPL CYTH3 DAAM1 DAB2IP DDAH1 DDX60L DGKI DGUOK DMD DMRT2 DNAH9 DNAL1 DNER DOCK1 DYNC2LI1 EDC3 EIF2B5 EIF2D ELMO1 ELMO2 EMC8 EML2 ENTPD6 ENTREP2 EPOP ETFA ETV6 EXT1 FAM91A1 FANK1 FARP1 FER1L6 FGF12 FHIT FLNB FNDC3B FOXP1 FREM1 FSTL5 GALNT18 GALNTL6 GARIN1B GARS1 GFRA4 GGCT GGT5 GLO1 GLP2R GLS GLYR1 GMDS GPC5 GPR158 GRAMD2B GRID1 GRID2 GRK5 GRM7 GRXCR1 GSDME GUCY2D H6PD HEATR4 HECW2 HERC1 HHIP HIPK3 INPP5F IRAK3 IRS1 IRX2 ITPK1 JAG1 JHY KCNJ12 KCNMA1 KIAA1217 KIAA1549 KIFAP3 KIR3DL2 KIRREL1 KLHL36 KRCC1 LAPTM5 LCP2 LDLRAD4 LMTK2 LPAR1 LRCH1 LRP8 LRRC8A LRRC8C LRRTM4 LSAMP LUZP2 MAGI2 MAN1A2 MAP2K4 MBTPS1 MED1 MED4 METTL9 MGAT4C MGAT5 MIDEAS MINDY3 MS4A1 MS4A4A MT1G MTHFD1L MTM1 MYLK4 MYO16 MYO18B MYO5C NAA35 NAB1 NAF1 NALCN NAV2 NBPF1 NDRG1 NFATC4 NHLRC2 NOD1 NPAS3 NPSR1 NRCAM NRG1 NRG3 NRIP2 NT5DC3 OMA1 OR6K3 OR6K6 OSBPL11 PALM2AKAP2 PATJ PCDH1 PCDH11X PCDH15 PDE1A PDE3B PDE4DIP PEX14 PIK3R6 PISD PKHD1 PLEKHA7 PLXNA4 PMEPA1 POLR1F PPARGC1B PPP3R1 PRIM2 PRKCE PRKCZ PSG9 PTPRD PTPRR PYGB RAB39A RAD51B RASGRP3 RASSF5 RBFOX1 RBPMS RGS7 RMND5A RNF150 RNF220 RNF24 RNF41 ROBO2 RORA ROS1 RPS6KA2 RUBCNL SAAL1 SAGE1 SAP30 SATB2 SAXO1 SCARA5 SCD5 SEC31A SECISBP2L SEMA3A SENP5 SETBP1 SETD5 SFI1 SGCZ SH3BP5 SH3GLB1 SHD SHISA6 SIPA1 SKI SLC15A4 SLC16A12 SLC17A8 SLC35F4 SLC39A11 SLC45A1 SLC60A2 SLC9A9 SLIT3 SMC3 SMIM35 SNTN SNX2 SORCS3 SOX5 SPIN2B SPOCK1 ST3GAL4 ST3GAL6 STAB2 STON1-GTF2A1L STX1A STXBP6 SUCLG2 SVOPL TAFA5 TATDN3 TBXAS1 TCEAL3 TDRD9 THADA THSD7A THSD7B TIAM1 TICAM2 TMEM125 TMEM213 TNFSF11 TRIM6 TRPM1 TRPM3 TSC22D1 TTC28 TXNDC8 TYW1B UBAP2L UBASH3B UBE2D1 USP6NL VAT1L WFDC1 WWOX XPO6 ZBED5 ZBTB2 ZBTB20 ZDHHC11 ZDHHC14 ZFPM2 ZFR2 ZNF236 ZNF385D ZNF567 ZSCAN5A

Column: pnas.1716314116.sd02.xlsx-Cervix-related-Hugo_Symbol
Genes (40): AMZ1 ARHGAP23 BPIFC C12orf75 CADM2 CCDC146 CLASP2 DMD DOCK1 ESRRB ETFA F13A1 FAAP100 FYN GLUL GRIK3 GSC2 HIVEP3 IL5RA KCNJ12 KIR3DL2 LMTK2 MTA3 NBEA NTNG1 PDE4DIP PDGFC PHKG1 PRELID2 PRIM2 PROM1 RFX1 SAGE1 SEZ6L SLC5A1 SPAG16 TET2 TNRC6B TRIM59 VEPH1

Column: pnas.1716314116.sd02.xlsx-Cervix-related-HGNC_Previous_Symbols
Genes (13): BPIFC CADM2 DMD F13A1 GLUL GSC2 IL5RA PDE4DIP PHKG1 PRIM2 SLC5A1 TET2 TRIM59

Column: pnas.1716314116.sd02.xlsx-Cervix-related-HGNC_Ensembl_ID_supplied_by_Ensembl
Genes (39): AMZ1 ARHGAP23 BPIFC C12orf75 CADM2 CCDC146 CLASP2 DMD DOCK1 ESRRB ETFA F13A1 FAAP100 FYN GLUL GRIK3 GSC2 HIVEP3 IL5RA KCNJ12 KIR3DL2 LMTK2 MTA3 NBEA NTNG1 PDE4DIP PDGFC PHKG1 PRIM2 PROM1 RFX1 SAGE1 SEZ6L SLC5A1 SPAG16 TET2 TNRC6B TRIM59 VEPH1

Column: pnas.1716314116.sd09.xlsx-EPTB-Hugo_Symbol
Genes (21): ADAMTSL3 ANKRD39 ATP2B2 BPIFA2 BPIFA3 CARMIL3 CNNM3 CUL1 DCC FMN2 IQCJ-SCHIP1 KCNJ12 LRRC4B LRRFIP1 PIN4 PLCL2 PPEF1 PTK2B SHANK1 ST6GALNAC3 TIAM1

Column: pnas.1716314116.sd09.xlsx-EPTB-HGNC_Previous_Symbols
Genes (9): BPIFA2 BPIFA3 CARMIL3 CNNM3 LRRC4B PLCL2 PPEF1 PTK2B ST6GALNAC3

Column: pnas.1716314116.sd09.xlsx-EPTB-HGNC_Ensembl_ID_supplied_by_Ensembl
Genes (19): ADAMTSL3 ANKRD39 ATP2B2 BPIFA2 BPIFA3 CNNM3 CUL1 DCC FMN2 KCNJ12 LRRC4B LRRFIP1 PIN4 PLCL2 PPEF1 PTK2B SHANK1 ST6GALNAC3 TIAM1
